Paper: PMC4969595
Gene lists read by software from the paper's tables and supplementary files (Rummagene). Names were converted to human gene symbols, whatever the organism studied; row order is not kept.

Column: srep30903-s5.xls-Sheet2-Unnamed_1; srep30903-s5.xls-Sheet2-Unnamed_4; srep30903-s5.xls-Sheet2-Unnamed_9; srep30903-s5.xls-Sheet2-Unnamed_14
Caption: Supplementary Table S4
Genes (119): AR, ARID3A, BRCA1, CDX2, CEBPA, CEBPB, CREB1, CTCF, DUX4, E2F1, E2F3, E2F4, E2F6, EBF1, EGR1, EGR2, EHF, ELF1, ELF5, ELK1, ELK4, ESR1, ESR2, ESRRA, ETS1, FEV, FLI1, FOS, FOSL1, FOSL2, FOXA1, FOXC1, FOXD1, FOXF2, FOXH1, FOXI1, FOXL1, FOXO3, FOXP1, FOXP2, GABPA, GATA2, GATA3, HINFP, HLF, HNF1A, HNF1B, HNF4A, HNF4G, HOXA5, HSF1, INSM1, IRF1, IRF2, JUN, JUNB, JUND, KLF5, MAFF, MAFK, MAX, MEF2A, MEF2C, NFATC2, NFE2L2, NFIC, NFIL3, NFKB1, NFYA, NFYB, NHLH1, NKX3-1, NR2C2, NR2F1, NR3C1, NR4A2, NRF1, PAX5, PBX1, PLAG1, POU2F2, PPARG, PRDM1, REL, RELA, REST, RFX2, RFX5, RREB1, RUNX1, RUNX2, SOX10, SOX9, SP1, SP2, SPI1, SPIB, SREBF1, SREBF2, SRF, SRY, STAT1, STAT3, TBP, TBXT, TCF7L2, TEAD1, TFAP2A, TFAP2C, THAP1, TP53, TP63, USF1, USF2, YY1, ZBTB33, ZEB1, ZNF263, ZNF354C
